Paper: PMC12394660
Source: Rummagene, which extracts columns of genes from supplementary tables. Genes are given as human symbols even where the study used another organism, and not in the table's order.

Column: 41598_2025_Article_17310.nxml-Table_1-Targets
Genes (17): ACTB, CCN1, CCN2, CDH1, CDH2, CLDN3, CLDN7, CRB3, EPCAM, FN1, GAPDH, LLGL2, MAP1B, S100A10, THBS1, USP51, VIM
